Source: Rummagene, which extracts columns of genes from supplementary tables. Genes are given as human symbols even where the study used another organism, and not in the table's order.

Genes (387): ABAT ACACA ACO1 ACP2 ACTG1 ACTR1B ADAR ADCY1 AGO2 AGRN AHCY ALDH2 ANKFY1 ANXA6 AP3D1 APLP1 APOL2 APOL6 ARB2A ARFGEF3 ARL6IP4 ARLN ARPC1B ARRDC3 ASB1 ASPH ASS1 ATP5F1D ATP5MC2 ATP5MG ATP9A B2M BRI3BP BRWD3 BST2 BTG2 BTN3A2 C12orf57 C1QL1 C6orf62 CADPS CAMK2N1 CAPN1 CAPN2 CASTOR2 CCNB1IP1 CCNI CD63 CD68 CD74 CDC42BPB CDK18 CEACAM1 CERK CFDP1 CHLSN CHMP3 CHMP5 CIRBP CLCN4 CLIP3 CMPK2 CMTM4 CMTR1 CNP CST3 CTNND2 DCTN1 DDR1 DDX60 DDX60L DNAJA1 DNPEP DOK6 DPYSL2 DTX3L DYNLT1 ECE1 EEF1B2 EEF1G EEF2 EIF2AK2 EIF3A EIF3F EIF3H EIF3L EIF4A2 EIF4B EIF4EBP2 EMC10 EMC7 ENPP2 ENTPD6 EPCAM EPSTI1 FARP1 FASN FBXO6 FBXW5 FLYWCH2 FUCA2 FXR1 GABARAP GABRB3 GAMT GBP3 GDI1 GNG4 GPR180 GPR37 GPX4 GRHPR GRINA GSDMD GTPBP1 GYG2 H1-0 H2AJ H2BC8 H3-3A HDGFL3 HDLBP HELZ2 HERC5 HERC6 HIPK2 HNRNPUL1 HSD17B14 HSH2D HSP90AB1 HSP90B1 HSPA1B HSPA8 HSPD1 HUWE1 IDS IFI16 IFI27 IFI30 IFI35 IFI44 IFI44L IFI6 IFIH1 IFIT1 IFIT2 IFIT3 IFIT5 IFITM3 INO80E INPP5A IRF9 IRGQ ISG15 ISG20 JUN KCMF1 KIF1A KIF5C LAMP2 LAP3 LAPTM4A LGALS3BP LGMN LIPA LRCH2 LRIF1 LRP11 LRP3 LTBP3 LY6E MAP1B MAP2 MAP2K2 MAP3K15 MAP6 MAPK8IP1 MAVS MAX MDK METRN MGAT4B MMP24OS MOB1B MOV10 MT-CYB MT-ND3 MT-ND4 MT2A MX1 MX2 MYD88 MYO1C MYO1D NAPA NCSTN NDUFA13 NDUFAF8 NMI NNT NONO NOP53 NPDC1 NR1D2 NRSN2 NRXN1 NSA2 NT5C3A NT5DC2 NUB1 NUCB2 NUDC NUDT3 OAS1 OAS2 OAS3 OAZ1 ODC1 OGFR ORAI2 ORMDL3 PAPSS2 PARP10 PARP12 PARP14 PARP9 PCBD1 PCGF2 PCGF5 PCSK1N PCYOX1 PDIA3 PGLS PHF11 PHPT1 PI4KA PIK3AP1 PITPNM2 PITRM1 PKN1 PLA1A PLAAT4 PLIN3 PLSCR1 PML PMM1 PMVK PNPT1 PNRC1 PPDPF PPIB PPL PPM1K PPP6R1 PRDX2 PRDX4 PRDX5 PRKACA PRKD1 PRKD2 PRKDC PSMB10 PSMB8 PSMB9 PSME1 PSMF1 PTK2B PTMS PTPRN2 PTPRS QARS1 RAB13 RAB3B RAB4A RABAC1 RABGAP1L RABGGTB RABL6 RAD23A RCAN2 RCN1 RFX3 RGS4 RIGI RNF19B RNF213 RSAD2 RUNDC3A S100A6 SAMD9 SAMD9L SAMHD1 SAT1 SAT2 SCARB2 SCG3 SCLT1 SCP2 SDK1 SEC11A SERPING1 SHC2 SHFL SHISA5 SLC12A7 SLC25A28 SLC25A3 SLC25A39 SLC25A6 SLC29A4 SLC35F5 SLC4A8 SLC7A2 SLC9D1 SLFN5 SMARCA2 SMDT1 SMG5 SMIM32 SND1 SNRPN SNX6 SOD2 SOS2 SP100 SP110 SP140L SPATS2L ST6GAL1 STARD10 STAT1 STAT2 STMN2 STUB1 SYAP1 SYT7 TAP1 TAP2 TAPBP TBL1X TDRD7 TMBIM1 TMEM123 TMEM140 TMEM50A TMEM59 TMEM62 TMSB10 TMX1 TNFSF10 TOMM20 TRAPPC9 TRIM14 TRIM21 TRIM25 TRIM26 TRIM5 TRIM56 TTC3 TUT4 TXNDC5 TXNIP UBA52 UBA7 UBE2L6 UBE4B UBL3 UBXN6 UNC13A UNC93B1 UQCRB USF2 USP18 USP25 USP34 VAT1 VEGFB VIL1 VIM WDR13 WSB2 XAF1 XIAP YIPF3 ZC3HAV1 ZCCHC2 ZNFX1
Column: media-2.xlsx-Sheet1-α_cells_MDA5_946T_-_Ctrl_vs_IFNa_24_h

Genes (352): ABAT ACHE ACO1 ACP2 ACTB ACTG1 ADA2 ADAR ADCY1 ADGRG1 ADPRS AFF4 AGO2 AGRN AGTRAP AHCY AHR ANKFY1 APOBEC3F APOL2 APOL6 ARB2A ARFGEF3 ARHGEF12 ATF3 ATP5MC2 ATP5MG ATP5PF ATP9A B2M BCL7A BEX1 BHLHE40 BMF BRD2 BRI3 BRPF3 BST2 BTG2 BTN3A2 C6orf62 CALR CAMK2N1 CAPN2 CASR CASTOR2 CCNB1IP1 CCNG1 CCNI CCT6A CD68 CD74 CDK18 CDS2 CEACAM1 CERK CHMP3 CIRBP CLN3 CLPTM1L CMPK1 CMPK2 CMTM4 CMTR1 CNIH1 CNIH2 CNP COX7A2L CPE CTNND2 DCAKD DCDC1 DCX DDB1 DDIT3 DDR1 DDX60 DDX60L DNAJA1 DNAJB1 DNPEP DPP7 DPYSL2 DSTN DTX3L ECE1 ECHS1 EDIL3 EEF1B2 EEF1G EEF2 EGR1 EIF1 EIF2AK2 EIF3H EIF3L EIF4A2 EIF4B ELL2 ENTPD6 EPSTI1 ETV6 EXT1 FAM222A FARP1 FASN FLCN FOXP1 FSTL5 GABRB3 GCH1 GLA GLYATL1 GNG4 GOLM2 GPAA1 GPR37 GRINA GSDMD GTPBP1 GYG2 H1-0 HADHA HCFC1R1 HELZ2 HERC5 HERC6 HES1 HES4 HEXIM1 HIPK2 HSD17B14 HSH2D HSP90AB1 HSPA1A HSPA1B HSPD1 HSPH1 HTRA1 HUWE1 IER2 IFI16 IFI27 IFI30 IFI35 IFI44 IFI44L IFI6 IFIH1 IFIT1 IFIT2 IFIT3 IFIT5 IFITM3 IGSF8 IRF9 IRS2 ISCU ISG15 ISG20 ITGA3 ITM2C JUNB JUND KIF5C LAP3 LGALS3BP LGALS8 LGMN LOXL4 LRATD2 LY6E MAF MAGED1 MAP1B MAP2 MAX MCL1 MDK MIA2 MID1IP1 MLLT6 MOV10 MT-ATP6 MT-CO1 MT-CO2 MT-CO3 MT-CYB MT-ND3 MT-ND4 MT-ND4L MT-ND5 MT1X MUC3A MUL1 MVB12B MX1 MXRA7 MYD88 MYO1D NAPA NDUFA10 NDUFA13 NDUFAF8 NECTIN2 NOP53 NR1D2 NR4A1 NR4A3 NRXN1 NT5C3A NT5DC2 OAS1 OAS2 OAS3 OCLN OGFR OPTN PAK6 PAM PARP10 PARP12 PARP14 PARP9 PATL1 PEG10 PERP PFDN5 PGLS PHF11 PHPT1 PI4KB PIK3AP1 PITPNM2 PLA1A PLSCR1 PML PNPT1 PNRC1 PPIB PPM1K PPP1R15B PPP1R9B PRKD2 PSMB10 PSMB5 PSMB8 PSMB9 PSME1 PTPRN2 PYGO2 QARS1 QPCT RAB3B RABGAP1L RABGGTB RAP2C RBCK1 RBM3 RCAN2 REEP5 RELN RIGI RNASE4 RNF11 RNF19B RNF213 RPN1 RSAD2 RTL8C RTN3 RTRAF RUNDC3A S100A6 SAMD9 SAMHD1 SEC11A SEC11C SERPING1 SHFL SHISA5 SLC12A7 SLC25A39 SLC25A5 SLC25A6 SLC7A2 SLC9D1 SLFN5 SMDT1 SMG5 SMIM32 SND1 SNRPN SP100 SP110 SP140L SPATS2L SPCS1 SPECC1L SRP9 STAT1 STAT2 STMN2 STX12 SYNGAP1 TAP1 TAP2 TAPBP TCEAL5 TDRD7 TENT5A TICAM1 TMBIM1 TMEM140 TMEM33 TMEM62 TMSB10 TNFSF10 TOMM20 TOMM7 TP53INP1 TRIM14 TRIM21 TRIM25 TRIM5 TRIM56 TSPAN3 TSPAN7 TTC3 TUSC3 TXNDC5 TXNIP UBA52 UBE2E1 UBE2L6 UBL3 UNC13A UNC93B1 USF2 USP18 USP25 VIM VPS72 WDR13 XAF1 XBP1 YEATS2 YPEL2 ZC3HAV1 ZCCHC2 ZFP36L2 ZNF687
Column: media-2.xlsx-Sheet1-α_cells_MDA5_946T_-_Ctrl_vs_IFNa_48_h

Genes (58): ACTG1 AKAP11 AMPD2 ARPP19 ASS1 ATP5MC2 ATP5ME ATP6V1G1 BCOR BEX2 C19orf53 CAMK2N1 CAV2 CD81 CD99 CNPY3 COMMD7 CSTB DCAKD ELOF1 F10 FLYWCH2 FMC1 GRSF1 GTF2A2 H1-10 H2AJ HEXA HEXB HTATSF1 HUWE1 IDI1 ISCU KRT18 LY6H MMP24OS MOB1B MYH10 NOL7 NONO PLCB4 PLP2 PPDPF PRDX6 PTPA RNF208 SERPINF2 SLC27A4 SLC3A2 SPCS1 SRP9 TATDN2 TCF25 TIMM9 VKORC1 XBP1 ZDHHC5 ZDHHC9
Column: media-2.xlsx-Sheet1-α_cells_MDA5_946T_-_Ctrl_vs_poly_I_C_24_h

Genes (49): ACTG1 ATF3 ATP6AP2 B2M CFL1 DNAJA2 DPP7 DUSP1 ECHS1 EEF2 EGR1 EIF1 EIF3H ELL2 FAM222A FOS GOLM2 GSTA4 HSD17B4 HSPA1A HSPA1B IFI6 INSM1 ISCU IWS1 JAZF1 JUND LY6H MARCKSL1 MMGT1 MPRIP MT-ATP6 P4HA2 PCSK1N PJA2 PPP1R9B REEP5 RNH1 RTRAF SCARB2 SDCBP SRP9 TBL1XR1 TSPAN3 TUSC3 UBA52 UBL3 UFM1 USF2
Column: media-2.xlsx-Sheet1-α_cells_MDA5_946T_-_Ctrl_vs_poly_I_C_48_h

Genes (152): ACTG1 ALCAM AMPD2 ARGLU1 ATN1 ATP5IF1 ATP5MC2 ATP6AP2 ATP9A B2M BCAP31 BEX2 BRD4 BSG BTG2 C19orf53 C1QL1 CAMK2N1 CAPZB CASC3 CBFA2T2 CBX4 CBX6 CCDC124 CCNI CCNL2 CD99 CHD4 CHGA CHGB CMTM6 COMMD7 CST3 CTBS DDAH1 DMAC1 DMTN DRAP1 EEF2 EIF1 EIF4H ELL2 EMC10 ENSA EPCAM FBXW4 FLCN FOXP4 FUCA2 FUS FXYD6 GNAI1 GOLM2 GPX4 H2AJ HADHB HSP90B1 HSPA1B IDI1 IGFBP5 INSM1 ISCU ITFG1 ITM2B JUN KCMF1 KIF1A LAMP2 LAPTM4B LENG8 LMX1B LRP3 LRPAP1 LSM4 LZTS2 MAN1A1 MANEAL MAPRE3 MCRIP1 MGAT4B MICOS10 MLXIPL MMP24OS MOB1B MPC2 MTCH1 MTCL3 NDUFA5 NDUFS5 NFASC NONO NOP53 NPDC1 OCIAD1 OSTC PARM1 PATZ1 PCBD1 PCGF2 PCSK1N POLR1D PPDPF PPP1R15B PRDX4 PRDX6 PRPF8 PSAP PTMS PTPRD PTPRF RAB11A RAB13 RAB21 RAB2A RAP1GAP2 RBM10 RBM15B RCN1 RNF187 RSRP1 RUNDC3A SC5D SCARB2 SEC11C SERINC1 SERPINI1 SLC25A1 SPTBN4 SPTSSB SRP9 TATDN2 TM9SF2 TMED7 TOLLIP TRAM1 TRIM2 TSPAN3 TULP4 TUSC3 UBA52 ULK1 UNC80 USF2 USP18 VPS28 WDR83OS XBP1 ZC3H7B ZER1 ZFP36L2 ZNF512B ZSCAN18
Column: media-2.xlsx-Sheet1-α_cells_MDA5_946T_-_Ctrl_vs_CVB3_24_h

Genes (762): ABAT ABCA2 ABCD3 ABL1 ACAP3 ACAT1 ACTB ACTR10 ACTR1B ADAM9 ADGRG1 ADGRL1 ADIPOR1 AGO2 AGPAT1 AGRN AHDC1 AHR AIG1 AKT1S1 ALCAM ALDH1A1 ALDH9A1 AMDHD2 AMPD2 ANKRD10 ANKRD11 ANKRD46 AP1S2 AP2A1 AP3D1 APIP APLP1 APP ARAP1 ARFGEF2 ARGLU1 ARHGAP1 ARHGDIA ARHGEF10L ARHGEF7 ARID3A ARL2 ARL5B ARL6IP4 ARMCX2 ARMCX3 ARPP19 ARRDC4 ARVCF ASAH1 ASAP1 ASMTL ASPHD1 ATF3 ATN1 ATP2A3 ATP5F1D ATP5IF1 ATP5MC2 ATP5MK ATP6AP1 ATP6AP2 ATP6V0B ATP6V1B2 ATP6V1D ATP9A AURKAIP1 B2M BACE1 BAZ2A BCAM BCAP31 BCCIP BCL2L1 BCL2L2 BEX1 BIN1 BKGD BRD3 BSDC1 BSG BTBD2 BTF3L4 C18orf32 C19orf53 C1QL1 C1orf122 C6orf120 CADM4 CADPS CALM1 CALM2 CALM3 CAMSAP3 CAMTA2 CAND1 CAPZA2 CASP3 CBFA2T2 CBFA2T3 CC2D1A CCDC124 CCDC28B CCDC8 CCDC85B CCM2 CCNC CCNG1 CCNI CCNL2 CCT8 CD276 CD46 CD47 CD99L2 CDC37 CDC42BPB CDC42SE2 CDC50A CDIP1 CDK16 CDS2 CELF2 CELF3 CENPB CEP15 CERK CFL1 CFL2 CHGA CHID1 CHMP1B CHPF CHPF2 CIC CIRBP CISD2 CKAP4 CKB CLASRP CLCN4 CLCN7 CLK1 CLPP CLPTM1 CLSTN3 CLTB CMIP CMTM6 CNIH4 CNNM3 COBL COL6A1 COL6A2 COMMD6 COPB1 COPE COPG1 COQ10B COX16 COX6C CPD CPNE3 CRELD2 CRMP1 CRYZ CST3 CTNNBIP1 CXXC4 CYB5R3 CYCS CYP51A1 DAP DAPK3 DCAF8 DCTN6 DDAH1 DDR1 DDRGK1 DEAF1 DEGS1 DENND2B DHX9 DIDO1 DLG4 DLG5 DNAJA1 DNAJC3 DNAJC5 DNM2 DOCK6 DPH3 DPP4 DRAM2 DRAP1 DSG2 DSTN DTNA DUS1L DUSP26 DVL1 DVL3 DYNLT3 ECE1 ECH1 ECSIT EEF2 EGR1 EIF1 EIF3J EIF3M EIF4A2 EIF4EBP2 EIF4H EIF6 ELFN2 ELL2 ELOA ELOVL5 EMC10 EMC7 ENPP4 ENSA EP300 EPB41L1 EPCAM EPN1 EPS8L2 ERLEC1 ERO1A ERO1B ESD ETFA EVA1B EVL EXOC6 F10 FAM131C FAM171A2 FAM234A FAM3C FARP1 FARSA FASN FASTK FBRS FBXO22 FBXW4 FBXW5 FDFT1 FGD1 FH FIS1 FLOT2 FNTA FOXA2 FOXN3 FOXP4 FXYD6 FZR1 GAA GBA1 GET1 GGA2 GIT1 GLS GMFB GNA11 GNAO1 GNAZ GNG10 GOLGA3 GOLM2 GPI GPR27 GPRASP1 GRAMD4 GRIPAP1 GRN GSE1 GSTO1 GTF2A2 GTF2F1 GTF3C1 GTPBP6 H1-0 H1-10 H2AJ HACD2 HACD3 HADHB HAGH HAGHL HDAC2 HDGF HDLBP HECTD4 HERC2 HID1 HINT1 HIPK2 HIRA HMGCS1 HNRNPA0 HNRNPA3 HNRNPH2 HNRNPU HNRNPUL2 HSD17B11 HSF1 HSP90AA1 HSP90AB1 HSP90B1 HSPD1 HUWE1 IARS2 IDI1 IFNGR1 IGF2BP2 IGFBP5 ILF3 IMP4 INPPL1 INSM1 INTS1 IP6K1 IQGAP2 IQSEC1 IRF2BP1 IRF2BP2 IRF2BPL IRGQ IRX1 IRX2 ISOC2 ITFG1 ITM2C ITPK1 KCNH2 KCNH6 KDM4B KDM5C KHNYN KIF12 KIF1A KIF5C KLHDC2 KMT2B KMT2D LAMP2 LAMTOR3 LAPTM4A LAPTM4B LDB1 LENG8 LEPROTL1 LGALS3BP LLGL2 LMBRD1 LMX1B LONP1 LPCAT1 LRP3 LRPAP1 LRRN2 LSAMP LUC7L2 MACC1 MACROH2A2 MAF1 MAFB MAN1A1 MAN2A2 MAN2B2 MANBA MANEAL MANF MAOA MAP2K2 MAP3K11 MAP7D1 MAPK1IP1L MAPK3 MAPK6 MAPK8IP1 MAPK8IP3 MAPKAPK2 MAPRE1 MAPRE3 MARCHF4 MARCHF9 MARCKS MAVS MAX MBTPS2 MCL1 MCOLN1 MDH2 METAP2 METTL5 MFSD6 MGST2 MGST3 MICAL1 MICOS10 MID1IP1 MIMS2 MINK1 MINPP1 MMGT1 MMP15 MMP24OS MOB1B MOB4 MORC2 MORF4L2 MPC2 MPRIP MROH1 MSMO1 MT-CO1 MTA1 MTX2 MVB12B MYBBP1A MYO18A NAA15 NAT14 NAV1 NCAM1 NCKAP1 NDFIP1 NDST1 NDUFA1 NDUFA12 NDUFA5 NDUFB3 NDUFB4 NDUFB7 NECTIN1 NEDD8 NEUROD1 NFASC NFE2L1 NFU1 NHERF1 NIPSNAP3A NKX2-2 NLK NOP53 NPC2 NPDC1 NR2F6 NSA2 NUCB1 NUDC NUMA1 NUP50 OBSL1 OCIAD1 OCLN ODC1 ONECUT2 OS9 OSBP2 OSTC OTUB1 P4HB P4HTM PACS1 PAK4 PAK6 PAPOLA PARP6 PATZ1 PBX2 PBXIP1 PCBD1 PCBP4 PCED1A PCGF2 PCGF3 PCLO PCSK1N PDE3B PDZRN3 PEBP1 PGAP6 PHF12 PHF2 PIGK PIGQ PIGS PIGT PIP4K2B PJA2 PKIG PKN1 PLCXD1 PLD3 PLEKHA1 PLEKHA6 PLEKHB2 PLEKHM2 PLS3 PLXNB2 PMVK PNPLA7 POLR2A POM121 POMGNT1 POMP PPDPF PPIB PPP1R10 PPP1R37 PPP6R1 PRDX3 PRDX4 PRKACA PRKAR1A PRKCSH PROC PROX1 PRPF19 PRR14 PRRC2A PSAP PSD PSMA2 PSMA4 PSMA7 PSMB5 PSMD10 PSMD3 PSME4 PTEN PTMS PTPN23 PTPRF PTPRN PTPRN2 PTPRS PTTG1IP PUF60 PYGO2 QARS1 QPRT R3HCC1 R3HDM2 RAB10 RAB11A RAB11FIP3 RAB14 RAB18 RAB2A RAB3B RABGGTB RABL6 RAD23A RALGDS RAP1A RAP1GAP2 RBM10 RBM42 RBM47 RCN1 REEP2 RFK RGL2 RGL3 RHBDD2 RHEB RIMBP2 RNF14 RNF40 RP2 RRAGC RTL5 RTL8C RTN4RL2 RTRAF RUNDC3A RUSF1 SAFB SAMD4B SAP18 SAR1B SC5D SCAMP5 SCAP SCARA3 SCARB1 SCARB2 SCD SCG3 SCRIB SDF4 SDHB SEC11A SEC11C SEH1L SELENOF SELENON SERF2 SERINC1 SERPINF2 SERPINI1 SETBP1 SEZ6L SEZ6L2 SF3A2 SGSM3 SH3BGRL SH3GLB1 SHC2 SHISA5 SKI SLC22A17 SLC25A33 SLC25A39 SLC25A5 SLC26A11 SLC29A1 SLC35B1 SLC38A10 SLC38A2 SLC41A2 SMARCA1 SMIM30 SND1 SNX3 SPATA20 SPATC1L SPG7 SPPL2A SPTBN4 SPTSSB SRPRA SRSF8 SSR3 SSU72 STARD10 STK25 STK40 STRN4 STT3A STT3B STX16 STX1A SUB1 SUGP2 SUN2 SUPT5H SVIP SYMPK SYPL1 SYT4 SYT7 SZRD1 TACC2 TADA3 TAF13 TAOK2 TBC1D9B TBCC TBL1XR1 TCEAL3 TCF25 TDG TECPR1 TERF2IP TGOLN2 THAP11 TIMM17B TM7SF2 TM9SF2 TM9SF3 TMBIM4 TMBIM6 TMED4 TMED5 TMED7 TMEM130 TMEM132A TMEM167A TMEM175 TMEM176A TMEM259 TMEM59 TMEM68 TMEM9B TMUB1 TOLLIP TOMM5 TOMM70 TPGS1 TRAK1 TRAM1 TRIM27 TRRAP TSC22D1 TSHZ1 TSPAN14 TSPAN6 TSPAN7 TTR TUBA1B TULP4 TUSC3 TXNDC17 UBA52 UBAP2L UBE2D3 UBE2K UBE2O UBXN1 UBXN6 UCP2 UFM1 UGDH ULK1 UNC13B UNC5A UNC80 USF2 USP14 USP22 USP47 VAMP2 VBP1 VDAC1 VEGFA VEGFB VPS54 VTA1 VWA5B2 WASHC4 WDR13 WEE1 WIPF2 XKR7 YIPF6 YWHAE YWHAG ZBED1 ZBTB4 ZC3H7B ZCCHC3 ZER1 ZFTA ZKSCAN1 ZMPSTE24 ZNF358 ZNF362 ZNF512B ZNF516 ZNF609 ZNF644 ZNF706 ZSCAN18
Column: media-2.xlsx-Sheet1-α_cells_MDA5_946T_-_Ctrl_vs_CVB3_48_h

Genes (657): A1CF AACS ABAT ACACA ACO1 ACP2 ACTG1 ACTR1B ADAMTS2 ADAR ADCY1 ADCY2 ADGRF3 ADGRL1 AGAP1 AGO2 AGRN AHCY AHDC1 AKIRIN1 AKT3 ALKBH5 ANKFY1 ANXA6 AP3D1 APLP1 APMAP APOL2 APOL6 ARB2A ARCN1 ARGLU1 ARL3 ARL6IP4 ARLN ARMCX4 ARRDC3 ASB1 ASIC4 ASPNAT ASS1 ATOX1 ATP5F1D ATP5MC2 ATP5MG ATP6AP2 ATP6V0E1 ATP9A ATRAID ATRNL1 ATXN2 ATXN7L3 ATXN7L3B AZI2 B2M BAG1 BAG6 BAIAP2L1 BCAM BCCIP BCOR BLCAP BRI3BP BRWD3 BSG BST2 BTBD9 BTG2 BTN3A2 C12orf57 C1GALT1C1 C1QL1 C4orf33 C6orf62 CACNA1D CACNA2D1 CADM3 CADPS CALD1 CALM1 CALM3 CALR CAMK2N1 CAMTA2 CANX CAPN2 CARS2 CASTOR2 CBR1 CBX5 CCNB1IP1 CCNG1 CCNI CCNL2 CCNY CCT3 CD164 CD47 CD63 CD68 CD74 CDC42BPB CDH1 CDK16 CDK18 CDKN1C CEACAM1 CELF3 CERK CHGA CHID1 CHMP3 CHMP4B CHMP5 CHP1 CHPF CHRNA3 CIRBP CISD1 CLCN3 CLCN4 CLIP3 CLN3 CLN8 CLTA CLTB CMPK2 CMTM4 CMTR1 CNP CNTN1 COL4A5 COX7A2L COX8A CPEB1 CPEB2 CPNE1 CSDE1 CST3 CTNND2 CTSA CTSB CTSL CTXN1 CXorf38 DAB2IP DCAF10 DCAKD DCDC1 DCTN2 DCX DDB1 DDOST DDR1 DDX60 DDX60L DHRS7 DIP2C DLG4 DNAJA1 DNPEP DOCK1 DPH5 DPYSL2 DTX3L DVL1 DVL3 DYNC1H1 DYNLT1 ECE1 EEF1A2 EEF1B2 EEF1G EEF2 EGR1 EIF2AK2 EIF3A EIF3D EIF3F EIF3L EIF4A2 EIF4B EIF4EBP2 EIF4G3 EIF4H EMC10 EMC7 EML6 ENPP2 ENTPD6 EPCAM EPSTI1 ERAP1 ETV4 ETV6 EVA1B EXT1 F10 FAAP20 FAM32A FARP1 FASN FBXO6 FBXW5 FGFR1 FKBP1B FLYWCH2 FOCAD FOXA2 FUCA2 GABARAP GABBR1 GABRB3 GALNT13 GARS1 GAS2L3 GATD1 GBP3 GCG GCNT1 GDI1 GNB1 GNB2 GNG4 GNS GOLGA3 GOLM2 GPBAR1 GPD1 GPR107 GPR180 GPR37 GPX4 GRINA GRN GSDMD GSE1 GTPBP1 GYG2 H1-0 H2BC21 H3-3A HADHA HBS1L HCN2 HDLBP HECTD4 HELZ2 HERC5 HERC6 HEXA HIPK2 HM13 HMGCR HNRNPUL1 HSD17B14 HSH2D HSP90AB1 HSP90B1 HSPA1B HSPA5 HSPA8 HSPD1 HTRA1 HUWE1 IDS IFI16 IFI27 IFI30 IFI35 IFI44 IFI6 IFIH1 IFIT1 IFIT3 IFIT5 IFITM3 IGBP1 IGF2R IGFBP5 IGSF1 ILRUN IMPDH2 INO80E INPP5A INSM1 INTS3 IQSEC1 IRF9 IRGQ ISG15 ISG20 ITFG1 ITGA3 ITM2B JUND KCMF1 KCNK16 KCNMA1 KDELR2 KIF12 KIF1A KIF1C KIF5C KLHL2 KLHL36 LAMP2 LAMP3 LAP3 LAPTM4A LEPROTL1 LETMD1 LGALS3BP LGMN LIPA LMO2 LONRF2 LRCH2 LRP3 LRP5 LRRC41 LRRC4B LTBP3 LUC7L LY6E MACF1 MAN2A2 MANF MANSC1 MAP1B MAP1LC3A MAP2 MAP2K2 MAP3K15 MAP6 MAPK8IP1 MARCHF8 MARCKS MARCKSL1 MAVS MAX MCF2L MCRIP1 MDK MED25 MEGF8 METRN MGAT4B MICAL1 MLST8 MMP24OS MOV10 MROH1 MT-ATP6 MT-CO1 MT-CYB MT-ND3 MT-ND4 MT-ND4L MTA1 MTCH1 MTURN MUC13 MX1 MX2 MXD4 MYD88 MYDGF MYEF2 MYL6B MYO16 MYO1C MYO1D NAPA NBEA NCOR2 NCSTN NDFIP1 NDUFA11 NDUFAF8 NDUFB8 NDUFS5 NDUFV1 NECAB3 NECTIN2 NEFL NEURL1 NKX2-2 NMI NMT1 NOP53 NPDC1 NR3C1 NRSN2 NRXN1 NSA2 NSMF NT5C3A NT5DC2 NUDT16L1 NUDT3 OAS1 OAS2 OAS3 OAZ1 ODC1 OGFR OPTN ORAI2 ORMDL3 OXA1L P3H1 PABPC4 PACS2 PAPSS2 PARM1 PARP10 PARP12 PARP14 PARP9 PATL1 PAXX PCBD1 PCBP4 PCGF2 PCGF5 PCSK1N PCSK2 PCYOX1 PDIA3 PDIA6 PDZD2 PFN2 PGD PGLS PGRMC2 PHF11 PHPT1 PI4KA PIK3AP1 PIM2 PINK1 PITRM1 PKN1 PLA1A PLAAT4 PLCXD1 PLEKHH1 PLSCR1 PLXDC2 PLXNC1 PML PMVK PNPLA6 PNPT1 PNRC1 POLR1D POMGNT1 PPDPF PPIB PPL PPM1K PPP2R2A PPP6R1 PRDX4 PRKACA PRKD2 PRKDC PRPF39 PRRG2 PSMA3 PSMB10 PSMB8 PSMB9 PSMD10 PSME1 PSMF1 PTBP1 PTGES2 PTK2B PTMS PTPRN2 PTPRS QARS1 QPCT RAB13 RAB3B RAB4A RAB8A RABAC1 RABGAP1L RABGGTB RABL6 RAP1GAP2 RCN1 RFX3 RGL2 RGS2 RIGI RIMBP2 RIMS2 RLIM RNF19B RNF213 RNH1 RSAD2 RSRP1 RTN2 RUNDC3A S100A6 SAMD9 SAMHD1 SAP18 SAT1 SAT2 SCAPER SCARB2 SCD SCG3 SCLT1 SDC4 SDK1 SDK2 SEC11A SEC22B SEC24D SEC61A1 SEPTIN3 SERINC1 SERPING1 SESTD1 SH3BGRL SHC2 SHFL SHISA5 SIPA1L3 SLC12A7 SLC25A28 SLC25A3 SLC25A6 SLC29A4 SLC2A11 SLC30A1 SLC30A8 SLC35F5 SLC37A4 SLC7A2 SLC9D1 SLFN5 SLU7 SMG5 SMIM32 SND1 SNRPN SNX2 SOAT1 SOD2 SORL1 SOS2 SP100 SP110 SPATC1L SPATS2L SRPRA SRPRB ST6GAL1 STARD10 STAT1 STAT2 STAT3 STK25 STMN1 STMN2 STRAP STUB1 SYT7 SYTL1 TAP1 TAP2 TAPBP TBL1X TDRD7 TENT5A TERF2IP TFRC TIMM13 TMBIM1 TMED7 TMEM123 TMEM140 TMEM25 TMEM50A TMEM59 TMEM62 TMEM9B TMSB10 TMX1 TNFSF10 TOMM20 TRAFD1 TRAPPC9 TRIM14 TRIM21 TRIM25 TRIM5 TRIM56 TRIP12 TRIR TRNP1 TSC2 TSHZ2 TSPAN3 TTC3 TTLL3 TUT4 TXNDC12 TXNDC5 TXNIP TXNL1 UBA52 UBE2D3 UBE2L6 UBE4B UBXN1 UBXN6 UFM1 UNC13A UNC13B UNC80 UNC93B1 UQCRB USF2 USH1C USP18 USP25 USP34 VAT1 VLDLR VPS28 VPS39 WDR13 WDR45B WSB1 WSB2 WWC3 XAB2 XIAP XPNPEP1 YBX1 YWHAE ZBTB33 ZBTB46 ZC3HAV1 ZCCHC2 ZNF467 ZNFX1 ZSCAN18
Column: media-2.xlsx-Sheet1-β_cells_MDA5_946T_-_Ctrl_vs_IFNa_24_h

Genes (539): ABAT ABL1 ACP2 ACTB ACTG1 ACVR1C ADA2 ADAR AGO2 AGRN AHCY AKT3 ALG13 AMPD2 ANAPC15 ANKFY1 ANXA6 APMAP APOL2 APOL6 ARB2A ARGLU1 ARHGEF12 ARL2BP ARL3 ARL4D ARL6IP4 ASB1 ASS1 ATOSA ATP13A3 ATP5MC2 ATP5MG ATP6V1A ATP9A ATRNL1 ATXN2 B2M BAK1 BEX1 BHLHE40 BPNT2 BRD2 BRI3 BRPF3 BRWD3 BST2 BTG1 BTN3A2 C1QL1 C22orf42 C6orf62 CACNA2D1 CADPS CALB2 CALD1 CALM3 CAMK2N1 CAPN2 CASTOR2 CBX5 CCNB1IP1 CCNC CCNG1 CCNI CCNY CCT6A CD24 CD68 CD74 CD99 CDC42BPB CDK12 CDK18 CEACAM1 CEBPB CEBPG CERK CFL1 CFL2 CHAC1 CHGA CHMP2A CHMP3 CHMP5 CHP1 CIRBP CLCN3 CLN3 CMPK2 CMTM4 CMTR1 CNIH1 CNP CNTN1 COMMD6 COMMD7 COPG2 COX4I1 COX7A2L CPE CPEB2 CRKL CRYBA2 CSNK1A1 CSNK2A2 CTSA CTSB CTSD CTSL CUL3 CXCR4 DAB2IP DCAKD DCDC1 DCTN3 DCX DDB1 DDIT3 DDIT4 DDX60 DDX60L DIP2C DLG4 DMAC2L DNAJA1 DNAJB1 DNASE2 DNM2 DNPEP DPH5 DPP7 DPY19L3 DPYSL2 DSTN DTX3L ECE1 ECHS1 EEF1B2 EEF1G EEF2 EID1 EIF1 EIF1B EIF2A EIF2AK2 EIF2S3 EIF3A EIF3E EIF3F EIF3H EIF3L EIF3M EIF4A2 EIF4B ELAPOR1 ELL2 EMC4 ENPP2 ENSA EPSTI1 ERAP1 ESD ETV6 FAM222A FAM3C FARP1 FASN FBXO6 FBXW5 FLCN FNBP4 FOS FOXP1 FOXP4 FSTL5 GABARAP GABRB3 GDI1 GHITM GNG10 GNG12 GNG4 GOLGA3 GPD1 GRINA GRN GSDMD GTF2A2 GTPBP1 GTPBP2 GYG2 H1-0 H3-3A HADHA HCFC1R1 HDLBP HEATR5B HELZ2 HERC2 HERC5 HERC6 HERPUD1 HEXIM1 HINT1 HIPK2 HIRA HNRNPUL1 HSD17B14 HSH2D HSP90AB1 HSPA1A HSPA1B HSPA5 HSPA8 HSPD1 HSPH1 HTRA1 HUWE1 IDI1 IER2 IFI16 IFI27 IFI30 IFI35 IFI44 IFI44L IFI6 IFIH1 IFIT1 IFIT3 IFIT5 IFITM3 IFT57 IGBP1 ILRUN IMPDH2 IRF9 IRGQ ISCU ISG15 ISG20 ITGA3 ITM2B JUN JUNB KDELR1 KDM2A KIAA0232 KIAA1191 KIF5C LAMP2 LAP3 LETMD1 LGALS3BP LGMN LIN7A LMO3 LONRF2 LRATD2 LRCH2 LSR LTA4H LY6E M6PR MACO1 MAF MAGED1 MANEAL MAP1B MAP2 MAP3K12 MAP3K4 MAX MCRIP1 MDH2 MDK MGAT4A MIA2 MID1IP1 MLLT6 MOV10 MT-ATP6 MT-CYB MT-ND4 MTA1 MTCH1 MUC13 MUC3A MVB12B MX1 MYD88 MYO1D N4BP1 NAPA NCSTN NDUFA10 NDUFA13 NDUFA2 NDUFA5 NDUFAF8 NDUFB5 NECTIN2 NEU1 NFE2L2 NHERF1 NMT1 NOP53 NR1D2 NRDC NSA2 NSMF NT5DC2 NUDT3 OAS1 OAS3 OAZ1 OAZ2 ODC1 OGFR OLA1 OPTN OS9 OXA1L PAM PAM16 PAPSS2 PARP10 PARP12 PARP14 PARP9 PATL1 PEG10 PERP PFDN5 PGD PGLS PHF1 PHF11 PHPT1 PI4KB PIK3AP1 PLA1A PLSCR1 PLXDC2 PML PNPT1 PNRC1 POLR1D PPFIBP2 PPIB PPM1K PPP1R9B PPP2R5B PRDX6 PRKACA PRKD2 PRKDC PSMB10 PSMB5 PSMB8 PSMB9 PSME1 PTBP3 PTK2B PTPRN2 PTPRS QARS1 QPCT RAB11FIP1 RAB13 RAB25 RAB3B RAB3IL1 RAB4A RAB8A RABGAP1L RABGGTB RABL6 RBCK1 RBM3 RBP1 REEP5 RETREG3 RFX3 RHOA RIGI RNF11 RNF19B RNF213 RPN1 RSAD2 RTL8C RTRAF RUNDC3A S100A6 SAMD9 SAMHD1 SAT1 SAT2 SCAF1 SCARB2 SCGN SCLT1 SDR39U1 SEC11A SEPHS2 SERF2 SERPING1 SERPINI1 SESN2 SESTD1 SH3GL2 SHFL SHISA5 SLC12A7 SLC25A28 SLC25A3 SLC25A5 SLC25A6 SLC35A3 SLC35B1 SLC35F5 SLC7A5 SLC9D1 SMAD3 SMARCAD1 SMDT1 SMG5 SMIM32 SMPD1 SND1 SNRPN SNX1 SP100 SP110 SPATS2L SPCS1 SPEN SPINT2 SRP9 SST STAT1 STAT2 STK11 STK39 STMN2 STRAP STX12 SYAP1 SYNGAP1 SYNRG TAOK1 TAP1 TAP2 TAPBP TBCC TCEAL4 TCEAL5 TCEAL8 TDRD7 TENT5A TGFBR1 TMEM132A TMEM167A TMEM219 TMEM258 TMEM33 TMEM62 TMEM63C TMEM97 TMSB10 TMSB4X TNFSF10 TOLLIP TOMM20 TOMM7 TOMM70 TPP1 TRAPPC9 TRIM14 TRIM21 TRIM25 TRIM5 TRIM56 TSPAN3 TSPAN7 TTC3 TUBA1B TUBA4A TUBB2B TUBB3 TUSC3 TXNDC5 TXNL4A UBA52 UBC UBE2E1 UBE2L6 UBE2QL1 UBE4B UBL3 UBXN6 UCK1 UCP2 UFM1 UNC13A UNC13B UNC50 UNC93B1 UQCRB USF2 USP18 USP25 USP9X UXT VAT1 VIM VLDLR VPS54 VPS72 WDR13 WHAMM WNK1 WSB2 XBP1 XIAP YWHAE YWHAQ ZC3H4 ZC3HAV1 ZCCHC2 ZFAND3 ZFP36L2 ZMYND11 ZNF3 ZNF687 ZNF703 ZNFX1
Column: media-2.xlsx-Sheet1-β_cells_MDA5_946T_-_Ctrl_vs_IFNa_48_h

Genes (89): ABHD16A ACTG1 AKAP11 AMPD2 ARPP19 ATP5MC2 ATP5ME ATP6V1G1 BCOR BEX2 C19orf53 CALM3 CAMK2N1 CD81 CD99 CIRBP CNPY3 COMMD7 CSTB DCAKD ELOF1 EPM2AIP1 F10 FLYWCH2 FNIP2 GPBAR1 GRSF1 GTF2A2 H1-10 HEXA HEXB HNRNPDL HTATSF1 HUWE1 IDI1 IFRD1 ISCU KANSL1 KRT18 LATS1 LMO2 LY6H MARCHF9 MCF2L MED25 MMP24OS MT-CO3 NOL7 NONO OTUB1 OTUD5 PCDHA4 PDZD8 PHF10 PHF6 PLCB4 PLP2 PPDPF PRDX6 PRPSAP2 PSMD11 RALA REPS1 RNF208 RNF44 SEC14L1 SERPINF2 SH3BGRL3 SLC27A4 SLC3A2 SPCS1 SPEG SRP9 STMN1 STX1A SYMPK TATDN2 TCF25 TIMM17B TUSC2 UBA52 UBA6 UQCR10 VKORC1 WDFY3 XBP1 ZDHHC5 ZDHHC9 ZFAND1
Column: media-2.xlsx-Sheet1-β_cells_MDA5_946T_-_Ctrl_vs_poly_I_C_24_h

Genes (124): ACAP3 ACTG1 AKT3 ARRDC3 ATN1 BCAM BSG BTG2 CALM1 CAPNS1 CCNC CFL1 CFL2 CLUH DDIT3 DMAC2L DNAJA2 DPP7 ECHS1 EEF2 EGR1 EIF1 EIF2S3 EIF3H EIF4E2 ELL2 EMC10 EPS8L2 ERLEC1 ERO1A EVA1B F10 FAM168B FAM222A FOS FOXP4 GCG GNG10 GOLM2 GPR107 HACD3 HSP90B1 HSPA1A HSPA1B IFI6 ISCU ISG15 IWS1 JAZF1 JUN JUND KDELR2 KDM5B LAMP1 LAPTM4B MAL2 MANF MARCKS MARCKSL1 MEST MEX3C MMGT1 MPRIP MT-ATP6 MT-CO1 MT-CO2 MT-CO3 MT-ND4 MYO18A NDUFA5 NDUFS1 NHERF2 NOP53 OAS1 PARP9 PCSK1N PDLIM4 PFN2 PLSCR1 PNRC1 PPP1R9B PRDX4 PRKAR1A PRKCSH PRPS1 PTPRN PTPRN2 QTRT1 REEP5 RNH1 RTL8C RTN3 RTRAF SDCBP SEC24D SERINC1 SH3BGRL SH3GLB1 SHISA5 SMIM30 SMIM32 SRP9 SST STK25 STMP1 SYT7 TBC1D16 TM9SF2 TMEM183A TMUB1 TSPAN3 TSPAN7 TUBA1B TUSC3 UBA52 UBE2R2 UBL3 UFM1 USF2 USP9X VAMP2 VPS54 WIZ ZFP36L2
Column: media-2.xlsx-Sheet1-β_cells_MDA5_946T_-_Ctrl_vs_poly_I_C_48_h

Genes (261): ABAT ACTG1 ACTR10 ADA2 AGO2 AHDC1 AKT2 AMPD2 ANKRD11 ANKS6 ANXA5 ARHGEF7 ARMCX3 ARRDC3 ATP5F1A ATP5F1D ATP5MC2 ATP6AP2 ATP6V0E1 ATP6V1A ATP9A BASP1 BCAP31 BCL2L1 BCOR BPNT2 BRD4 BSG BTBD2 BTF3L4 BTG2 C18orf32 C19orf53 C1GALT1C1 C1QL1 C2orf68 CALM1 CALM2 CAMK2N1 CASC3 CBFA2T2 CBX6 CCDC124 CCDC47 CCNL2 CD99 CDK16 CERK CHPF CISD2 CMTM6 CNNM2 CNPY3 COBL COMMD7 COPA CORO1B CPE CRELD2 CST3 CUL4B CYP51A1 DHRS7 DNAJA1 DNAJB9 DRAP1 EEF2 EID1 EIF1 EIF4EBP2 ELL2 EMC7 ENSA ENY2 EPCAM EPM2AIP1 EVL FAM234A FAM3C FAM91A1 FBXW4 FH FOS FOXP4 FUS FXYD6 G3BP2 GAD2 GFPT1 GMFB GNAQ GOLM2 GPX4 GSK3A H2AJ HACD3 HIGD1A HINT1 HMGCR HSP90B1 HSPA5 ICMT IGFBP5 INSM1 IQSEC1 ISCU ISOC2 ITM2B JUN JUND KCMF1 KDELR2 KIF12 KIF1A KLC1 LAMP2 LAPTM4A LENG8 LMO2 LRP3 LRPAP1 LSM4 MAGED1 MAN1A1 MAP7D1 MAPK6 MARCKS MBTPS2 MCRIP1 ME2 MICOS10 MLST8 MMGT1 MMP24OS MOB1B MORC2 MT-ND5 MTCH1 MTCL2 MTX2 MYBBP1A MYH14 NCKAP1 NCS1 NDFIP1 NDUFA5 NDUFB9 NHERF1 NLRP2 NONO NOP53 NPDC1 NUCB1 OCIAD1 ODC1 ONECUT2 OSTC PARP6 PATZ1 PBX2 PCED1A PCGF2 PCMT1 PCSK1N PDIA3 PGLS PHF2 PJA2 PLS3 PLXNC1 POLR1D PPDPF PPIB PPP3R1 PRDX4 PRKAR1A PRPF39 PRPF8 PSAP PSMB1 PSMB2 PSMB5 PSMD10 PSMF1 PTGES2 PTMS PTPRF RAB11A RAB2A RAB5A RABGGTB RAD51D RAP1GAP2 RBM15B RBM6 RCN1 RERE RFK RGL2 RIMBP2 RLIM RNF128 RNH1 RPP25 RSRP1 RUNDC3A SAP18 SAR1B SC5D SCARA3 SCARB2 SEC16A SEC24D SEC61A1 SEC61B SEC63 SELENOF SERINC1 SF3B5 SH3BGRL SKI SLC25A1 SLC26A11 SNU13 SNX3 SPCS1 SRP9 SRPRB SSR3 ST6GALNAC5 STMN1 STT3B TAGLN2 TATDN2 TBL1XR1 TDP2 TLCD3A TM9SF2 TM9SF3 TMED1 TMED7 TMEM59 TRAM1 TSPAN13 TSPAN3 TSPAN7 TULP4 TUSC3 TXNDC12 TXNDC17 UBA52 UBE2D3 USF2 USP18 VAC14 WHRN XBP1 YIF1A YPEL3 ZBTB20 ZSCAN18
Column: media-2.xlsx-Sheet1-β_cells_MDA5_946T_-_Ctrl_vs_CVB3_24_h

Genes (897): AASDHPPT ABAT ABCA3 ABCD3 ABCE1 ABL1 ABR ACAP3 ACE ACSL4 ACTG1 ACTL6A ACTR10 ACTR1B ACTR8 ADAM9 ADAMTS2 ADGRL1 ADRA2A AGO2 AGPAT1 AGRN AHR AK6 AKIRIN1 AKT1 AKT2 ALCAM ALDH1A1 ALG5 ALKBH5 ALPK3 AMPD2 ANKRD11 ANKS6 AP1B1 AP1S2 AP2A1 AP3D1 APLP1 APP ARCN1 ARF1 ARF4 ARGLU1 ARHGAP1 ARHGDIA ARHGEF10L ARL1 ARL5B ARL6IP5 ARMCX2 ARMCX3 ARPP19 ARRDC3 ARRDC4 ASAH1 ASMTL ASPHD1 ATAD1 ATF6B ATN1 ATP2A2 ATP2C1 ATP5F1A ATP5F1B ATP5F1C ATP5F1D ATP5F1E ATP5IF1 ATP5MC2 ATP5MK ATP5PB ATP5PD ATP6AP2 ATP6V0B ATP6V0E1 ATP6V1A ATP6V1B2 ATP6V1C1 ATP6V1E1 ATP6V1H ATP9A ATRNL1 AUTS2 B2M BACE1 BAG1 BASP1 BCAP31 BCL2L1 BCL9L BEX4 BLOC1S2 BRD3 BRIX1 BSG BTBD2 BTF3L4 BUB3 C11orf71 C15orf61 C18orf32 C1GALT1 C1GALT1C1 C1QL1 C21orf58 CACNA1H CACNA2D1 CADM1 CADPS CALCOCO2 CALM1 CALM2 CAND1 CANX CAPN1 CAPZA1 CAPZA2 CASC3 CASP3 CBX6 CCDC124 CCDC28B CCDC6 CCDC8 CCDC92 CCM2 CCNC CCNG1 CCNG2 CCNI CCPG1 CCT2 CD164 CD276 CD46 CD47 CD99L2 CDC123 CDC42BPB CDC42SE2 CDC50A CDH22 CDK16 CDS2 CEBPZOS CELF3 CENPB CEP20 CERT1 CFL1 CFL2 CHGA CHGB CHPF CHPF2 CHST8 CHST9 CHURC1 CIC CIRBP CISD2 CKAP4 CKB CLCN4 CLK1 CLN5 CLPX CLSTN3 CLTB CMTM6 CNIH1 CNIH4 COL5A2 COPB1 COPE COPS2 COPZ1 COQ10B CORO7 COX16 COX6C COX7A2L CPD CPNE3 CREBRF CRELD2 CRMP1 CST3 CTBS CTDSP1 CTSA CUL4B CUX1 CYB5R3 CYCS CYP51A1 CYRIB DACH1 DAG1 DAP DBNL DCAF8 DCTN1 DCTN6 DCUN1D5 DDIT4 DDR1 DDX6 DEAF1 DEGS1 DENND2A DENND2B DERL2 DEXI DHX36 DHX9 DIP2C DISP3 DLD DLG5 DMTN DNAJA1 DNAJA2 DNAJB9 DNAJC3 DNAJC4 DNM2 DNTTIP2 DOK4 DPH3 DRAP1 DSG2 DSTN DUSP6 DVL3 DYNLRB1 DYNLT3 EEF1A2 EEF2 EGLN1 EGR1 EHMT1 EIF1 EIF1B EIF2A EIF2AK2 EIF3J EIF3M EIF4A1 EIF4A2 EIF4G2 EIF4H EIF5 ELAPOR1 ELF3 ELL2 ELOVL5 EMC10 EMC7 ENOPH1 ENPP4 ENSA ENY2 EPB41L1 EPB41L3 EPCAM EPN1 ERC1 ERO1A ESD ETFA ETFB ETS2 EVI5L EVL FAM171A2 FAM177A1 FAM20C FAM234A FAM3C FAR1 FASN FBRS FBRSL1 FBXL3 FBXW4 FBXW5 FDFT1 FH FIBP FIP1L1 FLII FNTA FOXN3 FOXP4 FSD1L FXYD6 FZR1 GAA GABRB3 GCA GET1 GFPT1 GINM1 GIT1 GJB1 GLS GMFB GNAI1 GNB1 GNG10 GNL3 GNS GOLGA3 GOLGA5 GOLM1 GOLM2 GPC1 GPCPD1 GPRC5C GRIPAP1 GSKIP GSTM3 GTF2A2 GTF2F1 GTF2H5 GUCD1 H1-0 H2AJ H2AZ1 HACD2 HACD3 HADHB HAPSTR1 HBP1 HDAC2 HDAC5 HDGF HDIP1 HDLBP HECTD4 HERC2 HID1 HIGD1A HINT1 HIPK2 HMGCS1 HNF4A HNRNPA0 HNRNPA2B1 HNRNPH2 HNRNPK HNRNPL HNRNPU HNRNPUL1 HOOK1 HPRT1 HSBP1 HSP90AA1 HSP90AB1 HSP90B1 HSPA13 HSPA5 HSPA9 HSPD1 HUS1 HUWE1 IARS2 IDH1 IER2 IFI6 IFIT5 IFNAR1 IFNGR1 IGFBP5 INPPL1 INSM1 INTS1 INTS11 IQSEC1 IRAK1 IRGQ ITFG1 ITM2B ITM2C ITPK1 ITPR3 JMJD8 JUN JUNB KBTBD2 KCNH6 KDELR2 KHNYN KIAA2013 KIF1A KIF5C KLF10 KLHL15 KLHL24 KMT2E KPNA1 KPNA5 KPNA6 KPNB1 KRAS LAMP2 LAMTOR3 LAPTM4A LARP4 LENG8 LEPROTL1 LIN7C LLGL2 LMBR1 LMBRD1 LPCAT1 LRIG1 LRP3 LRPAP1 LRPPRC LRRN2 LSM6 LYSMD2 LZTS3 MAF1 MAFB MAGT1 MAK16 MAL2 MAML3 MAN1A1 MAN2A2 MANEA MANEAL MANF MAP1B MAP2K1 MAP2K2 MAP2K4 MAP7D1 MAPK1IP1L MAPK6 MAPKAPK2 MAPRE3 MARCHF4 MARCHF7 MARCKS MAST3 MAVS MBTPS2 MCCC2 MCFD2 MCL1 MCRIP1 MCTS1 MED21 METAP2 MGST2 MICOS10 MINK1 MMGT1 MMP24OS MOAP1 MOB1B MOB4 MOCS2 MORF4L1 MORF4L2 MPC2 MSMO1 MT-CO1 MT-CO2 MT-ND4 MTCL2 MTMR6 MTX2 MYO18A MYO3A NAA15 NARS1 NAV3 NCKAP1 NCOA4 NCOR2 NDFIP1 NDUFA1 NDUFA5 NDUFA6 NDUFA8 NDUFAB1 NDUFB11 NDUFB3 NDUFB4 NDUFB7 NDUFB9 NDUFS5 NECTIN1 NEO1 NFASC NFE2L2 NFKBIA NHERF1 NKX2-2 NKX6-1 NLK NOAZFP NOL11 NOP53 NOSIP NPC2 NPDC1 NR3C1 NRAS NSA2 NSMF NTNG2 NUCB1 NUCB2 NUDC NUFIP2 NUMA1 NUS1 OCIAD1 ODC1 ONECUT2 ORMDL1 OS9 OSTC OTUB1 PACS2 PARP6 PBX2 PBXIP1 PCBP4 PCDH17 PCED1A PCGF2 PCGF3 PCLO PCMT1 PCSK1N PDCD4 PDHB PEBP1 PFN2 PHF2 PIGK PIGS PIK3R3 PINK1 PIP4K2B PITPNM1 PJA2 PKN1 PLD3 PLEKHA6 PLEKHB2 PLEKHF2 PLEKHM2 PLOD2 PLS3 PLXNB2 PMAIP1 PMVK PNO1 PNPLA7 POGZ POLR2B POLR2G POLR2H POM121 POMGNT1 POMP PPIB PPID PPIL4 PPP1R10 PPP1R15A PPP1R37 PPP2CA PPP2R2A PPP3R1 PPP4R3A PPP6C PPP6R1 PPT1 PRDX3 PRDX4 PREPL PRKACA PRKAR1A PRKRA PRMT6 PRPF40A PRR12 PRRC2A PSKH1 PSMA2 PSMA4 PSMB1 PSMB2 PSMB5 PSMC2 PSMD10 PSMD3 PSME4 PTEN PTMS PTOV1 PTPN1 PTPN3 PTPRD PTPRF PTPRN PTPRN2 PTPRS PTS PTTG1IP PXDN PXN PYGO2 PYURF QPRT RAB10 RAB11A RAB12 RAB14 RAB18 RAB2A RAB5A RABGGTB RABL6 RAD23A RALGDS RAP1A RAP1GAP2 RAP2C RBM10 RBM15B RBM23 RBM42 RBM47 RBM7 RCN1 RFK RIMBP2 RIOK2 RLIM RNF11 RNF128 RNF14 RRAGD RSRP1 RTL5 RTL8C RTRAF RUSF1 RWDD4 RXRA S100A11 SAP18 SAP30L SAR1B SC5D SCAF1 SCAMP5 SCARA3 SCARB1 SCARB2 SCCPDH SCG3 SCGN SCOC SCRN1 SCYL1 SDC3 SDF4 SDHB SDK2 SEC11C SEC24D SEC61B SEC62 SEC63 SEH1L SELENOF SELENOI SELENON SEMA6A SEPTIN5 SEPTIN8 SERF2 SERINC1 SERINC2 SESN1 SESTD1 SEZ6L2 SGSM2 SH3BGRL SHARPIN SHC2 SKI SLBP SLC17A5 SLC22A17 SLC25A1 SLC25A11 SLC25A33 SLC25A4 SLC25A5 SLC35B1 SLC35G2 SLC36A4 SLC38A10 SLC38A2 SLC44A2 SMARCA1 SNRPE SNU13 SNX3 SOAT1 SOX4 SPAG16 SPATA13 SPATA20 SPINT1 SPPL2A SPTBN1 SPTSSB SRCAP SREBF2 SRP19 SRP54 SRP72 SRSF3 SSR1 SSR3 SST SSU72 STAT6 STK25 STMP1 STRN4 STT3A STT3B SUMO3 SUPT5H SURF4 SVIP SYMPK SYNJ2BP SYPL1 SYT4 TADA3 TAF13 TAF7 TAF9 TAOK2 TBC1D9B TBL1XR1 TCEA2 TCEAL3 TCF25 TECPR1 TENT5A TFRC THAP5 TIMM17A TM2D3 TM7SF2 TM9SF2 TM9SF3 TMBIM4 TMBIM6 TMCO1 TMED4 TMED5 TMED7 TMEM106B TMEM130 TMEM14A TMEM167A TMEM183A TMEM184B TMEM184C TMEM37 TMEM50A TMEM59 TMEM70 TMEM87A TMEM9B TMX1 TNIK TOB1 TOLLIP TOMM5 TOMM70 TP53INP2 TPD52L2 TPGS1 TRAF7 TRAK1 TRAM1 TRAPPC5 TRIM2 TRIM23 TRIQK TRMT10C TRRAP TSC22D1 TSHZ1 TSNAX TSPAN13 TSPAN3 TSPAN6 TSPAN7 TTR TTYH3 TULP4 TUSC3 TWSG1 TXNDC17 TXNIP UBA52 UBE2D3 UBE2G1 UBE2R2 UBL3 UBL5 UBP1 UBR4 UBXN1 UBXN6 UCP2 UFM1 UGDH UNC5A UQCRB UQCRC2 USF2 USH1C USP14 UTP25 VAC14 VAMP7 VARS1 VBP1 VDAC1 VEZF1 VMA21 VMP1 VPS4A VPS54 VTA1 WASHC4 WBP1 WDR13 WDR43 WNK1 XIAP YIPF4 YIPF5 YIPF6 YPEL2 YTHDF2 YWHAE YWHAG YWHAQ ZBED1 ZBTB10 ZBTB2 ZBTB33 ZBTB6 ZC3H7B ZER1 ZFHX3 ZKSCAN1 ZMAT1 ZMPSTE24 ZNF121 ZNF146 ZNF260 ZNF358 ZNF362 ZNF428 ZNF609 ZNF625 ZNF644 ZNF652 ZNF706 ZNF709 ZNF791 ZSCAN18 ZSCAN30
Column: media-2.xlsx-Sheet1-β_cells_MDA5_946T_-_Ctrl_vs_CVB3_48_h

Paper: PMC12776413 (part 1 of 14)
